Paper: PMC5940770 (part 45 of 49)
Gene lists read by software from the paper's tables and supplementary files (Rummagene). Names were converted to human gene symbols, whatever the organism studied; row order is not kept.

Column: 41598_2018_25357_MOESM4_ESM.xlsx-Pathway_database-Unnamed_1136
Caption: we queried the induced DE genes in the MSigDB database32. Nine of the top 1**5**  Supplementary table 5
Genes (15): PEG10 SCTR SLC25A5 TRPV6 SLC34A1 TRIP13 PCDHB11 TRIB1 TUBGCP5 SLC25A15 U2AF1 MOB1B MFN2 PTPN2 SMC2

Column: 41598_2018_25357_MOESM4_ESM.xlsx-Pathway_database-Unnamed_1137
Caption: we queried the induced DE genes in the MSigDB database32. Nine of the top 1**5**  Supplementary table 5
Genes (15): TRIB2 TUBGCP6 SLC26A1 MFRP SCUBE1 MOGS PTPN21 TRIP4 U2AF2 SLC25A17 SMC3 TSHR PENK SLC34A2 PCDHB12

Column: 41598_2018_25357_MOESM4_ESM.xlsx-Pathway_database-Unnamed_1138
Caption: we queried the induced DE genes in the MSigDB database32. Nine of the top 1**5**  Supplementary table 5
Genes (15): PCDHB15 PTPN22 SLC75A1 SLC35A1 UBE2I SMC4 MTARC2 TRNT1 TUSC3 TSPAN13 PEX11A SLC25A22 SLC26A2 SDC1 TRIM23

Column: 41598_2018_25357_MOESM4_ESM.xlsx-Pathway_database-Unnamed_1139
Caption: we queried the induced DE genes in the MSigDB database32. Nine of the top 1**5**  Supplementary table 5
Genes (14): PTPN3 PF4 MGAT1 SLC26A4 SDCBP SMG1 MPHOSPH8 TRNAU1AP SLC38A3 RO60 TXNL4A SLC25A27 UBQLN4 TSPAN15

Column: 41598_2018_25357_MOESM4_ESM.xlsx-Pathway_database-Unnamed_1140
Caption: we queried the induced DE genes in the MSigDB database32. Nine of the top 1**5**  Supplementary table 5
Genes (15): SMG5 MPHOSPH9 PTPN4 TRPV5 SLC25A3 MGAT3 PGF PCDHB2 SLC39A1 TSPAN31 TYR TRPS1 UBTF SLC28A1 SELE

Column: 41598_2018_25357_MOESM4_ESM.xlsx-Pathway_database-Unnamed_1141
Caption: we queried the induced DE genes in the MSigDB database32. Nine of the top 1**5**  Supplementary table 5
Genes (15): PGR PCDHB3 PTPN5 TSC1 SLC28A2 TSPAN4 TSC22D1 SELL SLC25A4 MPO UCP3 SMG6 MIP U2AF1 SLC39A2

Column: 41598_2018_25357_MOESM4_ESM.xlsx-Pathway_database-Unnamed_1142
Caption: we queried the induced DE genes in the MSigDB database32. Nine of the top 1**5**  Supplementary table 5
Genes (15): MLANA PCDHB4 U2AF2 PTPN6 PHB1 SLC29A1 SELP TSC22D3 PALS1 SLC25A6 SLC3A1 UGGT2 TSPAN7 SMG7 TSFM

Column: 41598_2018_25357_MOESM4_ESM.xlsx-Pathway_database-Unnamed_1143
Caption: we queried the induced DE genes in the MSigDB database32. Nine of the top 1**5**  Supplementary table 5
Genes (15): PTPN7 AFDN TSN PI4KB TSG101 SMNDC1 TSPAN9 UPF1 UBE2I MPV17 SLC29A2 PCDHB6 SLC40A1 SLC27A2 SELPLG

Column: 41598_2018_25357_MOESM4_ESM.xlsx-Pathway_database-Unnamed_1144
Caption: we queried the induced DE genes in the MSigDB database32. Nine of the top 1**5**  Supplementary table 5
Genes (15): UPP2 TYRO3 SLC2A2 SLC27A5 UBQLN4 SLC43A1 MRI1 TSPYL2 SMUG1 MLNR SEMA4F PCSK7 TSPAN4 PTPN9 PIAS1

Column: 41598_2018_25357_MOESM4_ESM.xlsx-Pathway_database-Unnamed_1145
Caption: we queried the induced DE genes in the MSigDB database32. Nine of the top 1**5**  Supplementary table 5
Genes (13): PTPRB MMD TYROBP MRPL10 PICK1 UBTF SNAI2 PDGFRA UQCRB TSPAN7 TSSK4 SLC44A1 SLC2A4

Column: 41598_2018_25357_MOESM4_ESM.xlsx-Pathway_database-Unnamed_1146
Caption: we queried the induced DE genes in the MSigDB database32. Nine of the top 1**5**  Supplementary table 5
Genes (15): MRPL12 SLC44A2 GFUS PIDD1 SLC2A8 SNAPC2 UPK2 SLC30A3 UCP3 UQCRC1 TSPAN8 SERINC1 MME PTPRC PDPN

Column: 41598_2018_25357_MOESM4_ESM.xlsx-Pathway_database-Unnamed_1147
Caption: we queried the induced DE genes in the MSigDB database32. Nine of the top 1**5**  Supplementary table 5
Genes (14): TTF2 SGCA PIGU VAMP1 PDZD2 UGGT2 MMP14 UQCRH SNAPC3 SLC30A5 SLC4A1 SLC30A3 MRPL23 PTPRD

Column: 41598_2018_25357_MOESM4_ESM.xlsx-Pathway_database-Unnamed_1148
Caption: we queried the induced DE genes in the MSigDB database32. Nine of the top 1**5**  Supplementary table 5
Genes (15): SLC33A1 VAMP2 SLC30A5 TSSK2 UPF1 MMP15 SLC4A3 PIK3CB MRPL32 SNAPC4 TWIST1 SGCB NHERF4 USO1 PTPRE

Column: 41598_2018_25357_MOESM4_ESM.xlsx-Pathway_database-Unnamed_1149
Caption: we queried the induced DE genes in the MSigDB database32. Nine of the top 1**5**  Supplementary table 5
Genes (15): SLC4A4 SNAPC5 SLC35A1 TWIST2 VAPA MRPL40 PIK3CG PEX11A SLC31A1 MMP16 SGCD UTP18 PTPRH TSSK3 UPP2

Column: 41598_2018_25357_MOESM4_ESM.xlsx-Pathway_database-Unnamed_1150
Caption: we queried the induced DE genes in the MSigDB database32. Nine of the top 1**5**  Supplementary table 5
Genes (15): TXNL4A SLC31A2 TSSK4 SND1 VCL UTP20 MRPL41 SGCE SLC35A3 PEX12 MMP17 PTPRJ UQCRB PIK3R1 SLC5A1

Column: 41598_2018_25357_MOESM4_ESM.xlsx-Pathway_database-Unnamed_1151
Caption: we queried the induced DE genes in the MSigDB database32. Nine of the top 1**5**  Supplementary table 5
Genes (15): UQCRC1 VIPR1 SGCG TSSK6 PTPRM UTP3 MRPL42 TYMP PEX13 MMP24 SLC33A1 SNRK SLC5A2 PIK3R3 SLC35B2

Column: 41598_2018_25357_MOESM4_ESM.xlsx-Pathway_database-Unnamed_1152
Caption: we queried the induced DE genes in the MSigDB database32. Nine of the top 1**5**  Supplementary table 5
Genes (15): PIKFYVE SLC34A1 PEX16 MRPL51 SNRNP200 TTC1 PTPRN2 VIPR2 UQCRH MPL SLC5A3 TYMS UXT SLC35B4 SGMS1

Column: 41598_2018_25357_MOESM4_ESM.xlsx-Pathway_database-Unnamed_1153
Caption: we queried the induced DE genes in the MSigDB database32. Nine of the top 1**5**  Supplementary table 5
Genes (15): U2AF1 SLC36A1 SGMS2 SLC5A5 PTPRO PILRA VSIG2 USO1 SLC34A2 VAMP4 TTF2 MRPL52 MPP1 PEX2 SNRNP25

Column: 41598_2018_25357_MOESM4_ESM.xlsx-Pathway_database-Unnamed_1154
Caption: we queried the induced DE genes in the MSigDB database32. Nine of the top 1**5**  Supplementary table 5
Genes (15): SLC4A1 UTP18 PEX3 SNRNP40 MRPL55 SLC35A1 WNK4 PINK1 TTN MPP2 SLC5A6 VAPB SH2B2 PTPRR UAP1

Column: 41598_2018_25357_MOESM4_ESM.xlsx-Pathway_database-Unnamed_1155
Caption: we queried the induced DE genes in the MSigDB database32. Nine of the top 1**5**  Supplementary table 5
Genes (15): XCR1 SLC38A3 MRPS10 MPP3 PTPRT VCX TUBGCP2 PGM5 SNRNP48 SHC1 UTP20 SLC5A7 UBB PIP4K2B SLC9A6

Column: 41598_2018_25357_MOESM4_ESM.xlsx-Pathway_database-Unnamed_1156
Caption: we queried the induced DE genes in the MSigDB database32. Nine of the top 1**5**  Supplementary table 5
Genes (15): MPV17 SHH UTP3 SLC6A2 MRPS11 XPR1 TUFM PIP5K1A PTPRU VCX3A SNRNP70 PGRMC1 UBE2A SLC9A7 SLC39A1

Column: 41598_2018_25357_MOESM4_ESM.xlsx-Pathway_database-Unnamed_1157
Caption: we queried the induced DE genes in the MSigDB database32. Nine of the top 1**5**  Supplementary table 5
Genes (15): SHROOM2 YKT6 TUSC3 VCX3B SLMAP PITPNC1 PGRMC2 MPZ SLC39A2 PTPRZ1 SNRPA SLC6A4 UBE2B UXT MRPS12

Column: 41598_2018_25357_MOESM4_ESM.xlsx-Pathway_database-Unnamed_1158
Caption: we queried the induced DE genes in the MSigDB database32. Nine of the top 1**5**  Supplementary table 5
Genes (15): CAVIN1 PHB1 SLC6A7 VAMP4 PKD2L1 MRPS15 SLC3A1 VDAC1 UBE2N ZAP70 SHROOM3 SNRPA1 MPZL1 TWF1 SMCP

Column: 41598_2018_25357_MOESM4_ESM.xlsx-Pathway_database-Unnamed_1159
Caption: we queried the induced DE genes in the MSigDB database32. Nine of the top 1**5**  Supplementary table 5
Genes (15): SLC6A9 TXK UBE2V1 VDAC2 PTTG1 ZYX SNRPB PHEX VAPB PKN1 MIEF1 MRPS16 SLC40A1 SIGLEC6 MRAS

Column: 41598_2018_25357_MOESM4_ESM.xlsx-Pathway_database-Unnamed_1160
Caption: we queried the induced DE genes in the MSigDB database32. Nine of the top 1**5**  Supplementary table 5
Genes (14): SNRPB2 SLC43A1 PI4K2A UBE2V2 SIGLEC7 SMPD4 VDAC3 VCX MRC1 PKN2 SLC7A1 TYK2 PURA MRPS18A

Column: 41598_2018_25357_MOESM4_ESM.xlsx-Pathway_database-Unnamed_1161
Caption: we queried the induced DE genes in the MSigDB database32. Nine of the top 1**5**  Supplementary table 5
Genes (14): PKN3 MRPS18C UBN1 PXK SNAPIN UBA3 SNRPC SLC7A11 MRPL19 VCX3A PICALM VIM SLC44A1 SIGMAR1

Column: 41598_2018_25357_MOESM4_ESM.xlsx-Pathway_database-Unnamed_1162
Caption: we queried the induced DE genes in the MSigDB database32. Nine of the top 1**5**  Supplementary table 5
Genes (14): PIGA PLA2G1B SNRPD1 SLC7A2 PYGB SLC44A2 SIRPA MRPL32 VCX3B SNTB1 MRPS21 UBA52 VPS45 UBP1

Column: 41598_2018_25357_MOESM4_ESM.xlsx-Pathway_database-Unnamed_1163
Caption: we queried the induced DE genes in the MSigDB database32. Nine of the top 1**5**  Supplementary table 5
Genes (14): VDAC1 PLAA UBTF UBB PIGB SNRPD2 SNTB2 SLC7A4 PYGM SIRPB1 WDHD1 IRAG1 SLC4A1 MRPS22

Column: 41598_2018_25357_MOESM4_ESM.xlsx-Pathway_database-Unnamed_1164
Caption: we queried the induced DE genes in the MSigDB database32. Nine of the top 1**5**  Supplementary table 5
Genes (14): SNTG1 UBE2A PIGC WDR4 QPCT SLC7A6 SIT1 UCN2 SLC4A3 PLAU MRPS24 SNRPD3 MS4A1 VDAC2

Column: 41598_2018_25357_MOESM4_ESM.xlsx-Pathway_database-Unnamed_1165
Caption: we queried the induced DE genes in the MSigDB database32. Nine of the top 1**5**  Supplementary table 5
Genes (14): QSOX1 MS4A2 SNRPF MRPS28 WRN UGDH SLC4A4 PIGF SNTG2 SKAP2 SLC7A7 UBE2B VDAC3 PLCB2

Column: 41598_2018_25357_MOESM4_ESM.xlsx-Pathway_database-Unnamed_1166
Caption: we queried the induced DE genes in the MSigDB database32. Nine of the top 1**5**  Supplementary table 5
Genes (14): MRPS31 UBE2C PLCE1 MSMO1 SLC5A1 WTAP PIGK SNX17 RABGGTA UGP2 SNRPG VIM SLA2 SLC7A8

Column: 41598_2018_25357_MOESM4_ESM.xlsx-Pathway_database-Unnamed_1167
Caption: we queried the induced DE genes in the MSigDB database32. Nine of the top 1**5**  Supplementary table 5
Genes (14): UBE2D1 VPS45 SOAT1 PIGO SLC10A1 SLC5A2 MSN XPO1 PLCH1 SNRPN RAD1 UHRF1 MRPS35 SLC7A9

Column: 41598_2018_25357_MOESM4_ESM.xlsx-Pathway_database-Unnamed_1168
Caption: we queried the induced DE genes in the MSigDB database32. Nine of the top 1**5**  Supplementary table 5
Genes (14): PLCL1 SLC8A1 SNUPN SLC10A2 MSR1 SLC5A3 UBE2D2 KGD4 WDHD1 RAD17 XPO7 UIMC1 SOD1 PIGR

Column: 41598_2018_25357_MOESM4_ESM.xlsx-Pathway_database-Unnamed_1169
Caption: we queried the induced DE genes in the MSigDB database32. Nine of the top 1**5**  Supplementary table 5
Genes (14): SNW1 PLD1 XRCC4 SOD2 IRAG1 SLC9A1 PIGS UMPS RAD21 SLC11A1 SLC5A5 WDR4 MST1R UBE2D3

Column: 41598_2018_25357_MOESM4_ESM.xlsx-Pathway_database-Unnamed_1170
Caption: we queried the induced DE genes in the MSigDB database32. Nine of the top 1**5**  Supplementary table 5
Genes (14): PLD2 MSMO1 UBE2E1 RAD23A SLC11A2 SPACA3 SOD1 UNG SLC9A2 PIGT XRCC6 WRN MSTO1 SLC5A6

Column: 41598_2018_25357_MOESM4_ESM.xlsx-Pathway_database-Unnamed_1171
Caption: we queried the induced DE genes in the MSigDB database32. Nine of the top 1**5**  Supplementary table 5
Genes (14): MTFR1 RAD23B WTAP UPF1 PIGU MSRB2 SLC5A7 SLC9A5 SORBS1 UBE2E2 SLC12A1 PLEKHG5 SPCS1 XRN2

Column: 41598_2018_25357_MOESM4_ESM.xlsx-Pathway_database-Unnamed_1172
Caption: we queried the induced DE genes in the MSigDB database32. Nine of the top 1**5**  Supplementary table 5
Genes (14): YEATS4 SLC9A6 PLK2 CBY2 SLC12A2 SORBS2 UPF2 XPO1 RAD50 UBE2G1 MSRB3 MTNR1A SLC6A2 PIGV

Column: 41598_2018_25357_MOESM4_ESM.xlsx-Pathway_database-Unnamed_1173
Caption: we queried the induced DE genes in the MSigDB database32. Nine of the top 1**5**  Supplementary table 5
Genes (14): PIGY SLC9A7 SPG21 UBE2G2 XPO7 SLC12A3 PMAIP1 RAD51 MSTO1 SLC6A4 UPP1 MTNR1B ZBED1 SOX9

Column: 41598_2018_25357_MOESM4_ESM.xlsx-Pathway_database-Unnamed_1174
Caption: we queried the induced DE genes in the MSigDB database32. Nine of the top 1**5**  Supplementary table 5
Genes (14): SP100 PML UBE2H SLCO1B1 SPG7 XRCC4 ZBTB16 SLC12A4 SLC6A7 PIKFYVE USF1 MT3 MTOR RAD51B

Column: 41598_2018_25357_MOESM4_ESM.xlsx-Pathway_database-Unnamed_1175
Caption: we queried the induced DE genes in the MSigDB database32. Nine of the top 1**5**  Supplementary table 5
Genes (14): SLCO1B3 ZCRB1 SP110 SPHK1 USP39 SLC6A9 MTX1 RAD51C PNOC SLC12A6 MTCH1 UBE2I PITPNM3 XRCC6

Column: 41598_2018_25357_MOESM4_ESM.xlsx-Pathway_database-Unnamed_1176
Caption: we queried the induced DE genes in the MSigDB database32. Nine of the top 1**5**  Supplementary table 5
Genes (14): RAD51D PKD1 SLCO2A1 XRN2 SPHK2 SLC12A7 POMC MTX2 UTF1 UBE2K ZFYVE1 MTERF1 SP140 SLC7A1

Column: 41598_2018_25357_MOESM4_ESM.xlsx-Pathway_database-Unnamed_1177
Caption: we queried the induced DE genes in the MSigDB database32. Nine of the top 1**5**  Supplementary table 5
Genes (14): YEATS4 MTHFD1 ZMAT5 SLC13A2 RAD52 SPINK5 PKD2 SLMAP UBE2L3 UVRAG PLPP1 SPANXA1 MUC1 SLC7A11

Column: 41598_2018_25357_MOESM4_ESM.xlsx-Pathway_database-Unnamed_1178
Caption: we queried the induced DE genes in the MSigDB database32. Nine of the top 1**5**  Supplementary table 5
Genes (14): SPTA1 MTHFD2 SLC13A4 SLN SPANXB1 MUC16 PKD2L2 SLC7A2 ZMIZ2 ZBED1 RAD54B VCP UBE2N PPARG

Column: 41598_2018_25357_MOESM4_ESM.xlsx-Pathway_database-Unnamed_1179
Caption: we queried the induced DE genes in the MSigDB database32. Nine of the top 1**5**  Supplementary table 5
Genes (14): SPTAN1 SMO SLC7A4 MTIF2 PPARGC1B UBE2V1 VDR ZBTB16 MUC20 ZNF148 SPANXC RAD54L SLC14A1 PKHD1

Column: 41598_2018_25357_MOESM4_ESM.xlsx-Pathway_database-Unnamed_1180
Caption: we queried the induced DE genes in the MSigDB database32. Nine of the top 1**5**  Supplementary table 5
Genes (14): UBE2V2 SPAST SMPD2 SLC7A6 PPFIA1 SPTB VEZF1 ZCRB1 MUC4 RAD9A ZBTB18 SLC15A1 MTIF3 PKP2

Column: 41598_2018_25357_MOESM4_ESM.xlsx-Pathway_database-Unnamed_1181
Caption: we queried the induced DE genes in the MSigDB database32. Nine of the top 1**5**  Supplementary table 5
Genes (14): UBE3A SPTBN1 MUSK PKP4 VHL SLC7A7 ZPR1 RAF1 MTMR14 SPDYA SNUPN ZFYVE1 SLC15A2 PPIC

Column: 41598_2018_25357_MOESM4_ESM.xlsx-Pathway_database-Unnamed_1182
Caption: we queried the induced DE genes in the MSigDB database32. Nine of the top 1**5**  Supplementary table 5
Genes (14): MYH9 UBE3C ZNF274 MTMR2 ZMAT5 SPDYC SLC7A8 SPTBN2 PLA2R1 SLC16A10 VPS4B RAG1 SORL1 PPM1A

Column: 41598_2018_25357_MOESM4_ESM.xlsx-Pathway_database-Unnamed_1183
Caption: we queried the induced DE genes in the MSigDB database32. Nine of the top 1**5**  Supplementary table 5
Genes (14): VPS72 SPEG PLAUR SPAG9 RAN MTMR3 UBE4A SPTBN4 MYO16 SLC16A2 PPP1R12B SLC7A9 ZMIZ2 ZNF281

Column: 41598_2018_25357_MOESM4_ESM.xlsx-Pathway_database-Unnamed_1184
Caption: we queried the induced DE genes in the MSigDB database32. Nine of the top 1**5**  Supplementary table 5
Genes (14): UBE4B SQSTM1 SLC8A1 RARB MTMR6 PPP1R17 MYO1A SLC16A3 SPCS1 SPOP WARS1 NOAZFP ZNF148 PLEKHB1

Column: 41598_2018_25357_MOESM4_ESM.xlsx-Pathway_database-Unnamed_1185
Caption: we queried the induced DE genes in the MSigDB database32. Nine of the top 1**5**  Supplementary table 5
Genes (14): ZNF346 PPP1R1B ZBTB18 MYO1C PLP2 RARS1 MTOR SLC16A4 WRNIP1 SREBF1 SLC9A1 SPINT2 UBL4A SPTBN1

Column: 41598_2018_25357_MOESM4_ESM.xlsx-Pathway_database-Unnamed_1186
Caption: we queried the induced DE genes in the MSigDB database32. Nine of the top 1**5**  Supplementary table 5
Genes (14): ZPR1 PNN WWP1 MYO6 ZNF350 PPP1R9B UBQLN3 SPTBN4 MTRF1 RB1 SRGN SLC16A5 SPN SLC9A2

Column: 41598_2018_25357_MOESM4_ESM.xlsx-Pathway_database-Unnamed_1187
Caption: we queried the induced DE genes in the MSigDB database32. Nine of the top 1**5**  Supplementary table 5
Genes (14): SLC16A6 SLC9A5 SRP14 MTRR ZNF274 ZNF43 RBAK PNPLA3 SRPRA MYO7A UBR3 PPP5C XAB2 SRA1

Column: 41598_2018_25357_MOESM4_ESM.xlsx-Pathway_database-Unnamed_1188
Caption: we queried the induced DE genes in the MSigDB database32. Nine of the top 1**5**  Supplementary table 5
Genes (14): SLC9A6 SSPN UBR5 SREBF1 PODXL ZNF506 MYOF PPT1 RBBP8 XPC MTSS1 SLC16A7 ZNF281 SRP19

Column: 41598_2018_25357_MOESM4_ESM.xlsx-Pathway_database-Unnamed_1189
Caption: we queried the induced DE genes in the MSigDB database32. Nine of the top 1**5**  Supplementary table 5
Genes (13): NAGPA RBFOX2 SRF NOAZFP SLC16A8 XRCC2 ZNF638 SLC9A7 MTX2 SRP68 SSR1 PODXL2 UCHL1

Column: 41598_2018_25357_MOESM4_ESM.xlsx-Pathway_database-Unnamed_1190
Caption: we queried the induced DE genes in the MSigDB database32. Nine of the top 1**5**  Supplementary table 5
Genes (13): PRDM4 SLC17A1 UFD1 SRP9 XRCC3 SRP68 SLCO1B1 ZRSR2 MUL1 RBM14 SSR2 ZNF346 POMT1

Column: 41598_2018_25357_MOESM4_ESM.xlsx-Pathway_database-Unnamed_1191
Caption: we queried the induced DE genes in the MSigDB database32. Nine of the top 1**5**  Supplementary table 5
Genes (14): XRCC4 RBM3 SSTR1 SRPRA SLCO1B3 PRDX4 ZW10 SRPK1 ZNF350 MMUT SLC17A2 PPOX UGGT1 NARF

Column: 41598_2018_25357_MOESM4_ESM.xlsx-Pathway_database-Unnamed_1192
Caption: we queried the induced DE genes in the MSigDB database32. Nine of the top 1**5**  Supplementary table 5
Genes (14): XRCC5 NBEA UHMK1 SLC17A3 PREX2 ZNF43 SLCO2A1 SRXN1 PPP2R5C SRPK2 MVP RBM5 ZWILCH SSTR2

Column: 41598_2018_25357_MOESM4_ESM.xlsx-Pathway_database-Unnamed_1193
Caption: we queried the induced DE genes in the MSigDB database32. Nine of the top 1**5**  Supplementary table 5
Genes (14): NCAM1 SLC17A4 XRCC6 PRKAA1 SSTR3 ZWINT SLMAP SSPN MX1 UHRF2 SRRM1 ZNF506 PPT1 RBM6

Column: 41598_2018_25357_MOESM4_ESM.xlsx-Pathway_database-Unnamed_1194
Caption: we queried the induced DE genes in the MSigDB database32. Nine of the top 1**5**  Supplementary table 5
Genes (12): ATP23 ZNF638 SSR1 SLN MX2 SSTR4 SLC17A5 ULK1 RBMS1 PRKAA2 SRSF10 NCAM2

Column: 41598_2018_25357_MOESM4_ESM.xlsx-Pathway_database-Unnamed_1195
Caption: we queried the induced DE genes in the MSigDB database32. Nine of the top 1**5**  Supplementary table 5
Genes (13): MYBBP1A PRKAB1 SMO UPF1 XRN2 SRSF11 PRAF2 ZRSR2 SSR2 SLC18A2 SSTR5 NCF4 RBMS2

Column: 41598_2018_25357_MOESM4_ESM.xlsx-Pathway_database-Unnamed_1196
Caption: we queried the induced DE genes in the MSigDB database32. Nine of the top 1**5**  Supplementary table 5
Genes (13): STAU1 PRKD1 YAF2 PRKAB2 ST14 SMPD2 SRSF12 MYBPC1 UPK1A RBMY1A1 NCKAP1L ZW10 SLC18A3

Column: 41598_2018_25357_MOESM4_ESM.xlsx-Pathway_database-Unnamed_1197
Caption: we queried the induced DE genes in the MSigDB database32. Nine of the top 1**5**  Supplementary table 5
Genes (12): SLC19A1 ST3GAL5 USE1 NCR2 ZWILCH YARS1 MYCBP SNUPN STEAP2 SRSF2 PRKACB PRLHR

Column: 41598_2018_25357_MOESM4_ESM.xlsx-Pathway_database-Unnamed_1198
Caption: we queried the induced DE genes in the MSigDB database32. Nine of the top 1**5**  Supplementary table 5
Genes (13): ZWINT PRKAG1 ST3GAL6 SORL1 USP25 STIM1 YBX1 SLC1A1 SRSF4 PRNP MYCBPAP RBPJ NCR3

Column: 41598_2018_25357_MOESM4_ESM.xlsx-Pathway_database-Unnamed_1199
Caption: we queried the induced DE genes in the MSigDB database32. Nine of the top 1**5**  Supplementary table 5
Genes (12): SRSF7 USP33 SPAG9 ST6GALNAC6 PROCR SLC1A4 PRKAG3 NCSTN YBX2 RBPMS STIP1 MYH10

Column: 41598_2018_25357_MOESM4_ESM.xlsx-Pathway_database-Unnamed_1200
Caption: we queried the induced DE genes in the MSigDB database32. Nine of the top 1**5**  Supplementary table 5
Genes (12): SLC1A5 REC8 SPCS1 PROM1 PRKAR1A SS18 YWHAH USP7 ST8SIA1 MT-ND1 MYH9 STS

Column: 41598_2018_25357_MOESM4_ESM.xlsx-Pathway_database-Unnamed_1201
Caption: we queried the induced DE genes in the MSigDB database32. Nine of the top 1**5**  Supplementary table 5
Genes (12): SLC1A6 PRKAR2A SSNA1 UST YY1 NDST2 MYL10 PRPH2 RECQL STT3A SPINT2 STAB1

Column: 41598_2018_25357_MOESM4_ESM.xlsx-Pathway_database-Unnamed_1202
Caption: we queried the induced DE genes in the MSigDB database32. Nine of the top 1**5**  Supplementary table 5
Genes (12): RECQL4 ZBTB16 STT3B STAB2 PRKAR2B VAMP3 SSX1 NDUFA1 SPN SLC20A1 MYL3 PRRG1

Column: 41598_2018_25357_MOESM4_ESM.xlsx-Pathway_database-Unnamed_1203
Caption: we queried the induced DE genes in the MSigDB database32. Nine of the top 1**5**  Supplementary table 5
Genes (12): NDUFA13 RECQL5 VCL SRPRA STAG1 STBD1 STX10 ZBTB32 SLC20A2 PRKD3 PRRG2 MYL5

Column: 41598_2018_25357_MOESM4_ESM.xlsx-Pathway_database-Unnamed_1204
Caption: we queried the induced DE genes in the MSigDB database32. Nine of the top 1**5**  Supplementary table 5
Genes (12): STEAP1 PSAP REPIN1 VCP MYL6B STAG2 PRKG1 NDUFA2 SLC22A1 STX12 ZBTB38 SSPN

Column: 41598_2018_25357_MOESM4_ESM.xlsx-Pathway_database-Unnamed_1205
Caption: we queried the induced DE genes in the MSigDB database32. Nine of the top 1**5**  Supplementary table 5
Genes (12): STAG3 VCPIP1 STX16 NDUFA6 PSEN1 STEAP2 SLC22A11 REST SSR1 ZEB1 MYL9 PRKG2

Column: 41598_2018_25357_MOESM4_ESM.xlsx-Pathway_database-Unnamed_1206
Caption: we queried the induced DE genes in the MSigDB database32. Nine of the top 1**5**  Supplementary table 5
Genes (12): ZFHX3 RET STAMBP SLC22A12 NDUFA9 STIM1 THAP12 PSEN2 SSR2 STX18 MYL11 VHL

Column: 41598_2018_25357_MOESM4_ESM.xlsx-Pathway_database-Unnamed_1207
Caption: we queried the induced DE genes in the MSigDB database32. Nine of the top 1**5**  Supplementary table 5
Genes (12): REV1 SSTR1 MYO16 PRL STX3 PSENEN ZBTB14 NDUFAB1 STAT1 STOM SLC22A13 VIL1

Column: 41598_2018_25357_MOESM4_ESM.xlsx-Pathway_database-Unnamed_1208
Caption: we queried the induced DE genes in the MSigDB database32. Nine of the top 1**5**  Supplementary table 5
Genes (12): SSTR2 REV3L PSMG1 VRK1 STX1B STX4 PRLHR NDUFB6 SLC22A14 STAT3 ZFP36 MYO1A

Column: 41598_2018_25357_MOESM4_ESM.xlsx-Pathway_database-Unnamed_1209
Caption: we queried the induced DE genes in the MSigDB database32. Nine of the top 1**5**  Supplementary table 5
Genes (12): PTAFR PRLR ZFPM2 STX8 SSTR3 SLC22A16 VRK2 RFC1 STIP1 STX5 MYO1C NDUFS1

Column: 41598_2018_25357_MOESM4_ESM.xlsx-Pathway_database-Unnamed_1210
Caption: we queried the induced DE genes in the MSigDB database32. Nine of the top 1**5**  Supplementary table 5
Genes (12): SUMO1 SLC67A1 STK11 MYO5A ZHX1 NDUFS2 STX6 VWF SSTR4 PRMT1 RFC3 PTCH1

Column: 41598_2018_25357_MOESM4_ESM.xlsx-Pathway_database-Unnamed_1211
Caption: we queried the induced DE genes in the MSigDB database32. Nine of the top 1**5**  Supplementary table 5
Genes (12): SLC22A2 STK17A STX8 NDUFS3 PTCH2 SYNE1 ZHX2 MYO6 PRMT2 RFC4 WARS1 SSTR5

Column: 41598_2018_25357_MOESM4_ESM.xlsx-Pathway_database-Unnamed_1212
Caption: we queried the induced DE genes in the MSigDB database32. Nine of the top 1**5**  Supplementary table 5
Genes (12): PTGER1 PROK2 NDUFS4 ZHX3 ST14 RIPK3 WAS STK17B SLC22A3 SUCLA2 MYO7A SYNGR1

Column: 41598_2018_25357_MOESM4_ESM.xlsx-Pathway_database-Unnamed_1213
Caption: we queried the induced DE genes in the MSigDB database32. Nine of the top 1**5**  Supplementary table 5
Genes (12): SUCLG1 RIPK4 WASF1 ZMIZ2 WHR1 NDUFS7 PTGER2 SYNGR2 ST3GAL5 MYO9B PSEN1 SLC22A4

Column: 41598_2018_25357_MOESM4_ESM.xlsx-Pathway_database-Unnamed_1214
Caption: we queried the induced DE genes in the MSigDB database32. Nine of the top 1**5**  Supplementary table 5
Genes (12): SYNGR3 WASF3 ZMYND11 RIPPLY1 SUPV3L1 PSEN2 SLC22A5 STK36 ST3GAL6 MYOM1 PTGER3 NDUFS8

Column: 41598_2018_25357_MOESM4_ESM.xlsx-Pathway_database-Unnamed_1215
Caption: we queried the induced DE genes in the MSigDB database32. Nine of the top 1**5**  Supplementary table 5
Genes (12): STK38 ST6GALNAC6 SURF1 MYOZ2 SLC22A6 WASL ZNF136 PSENEN PTGER4 RNASE2 SYPL1 NDUFV1

Column: 41598_2018_25357_MOESM4_ESM.xlsx-Pathway_database-Unnamed_1216
Caption: we queried the induced DE genes in the MSigDB database32. Nine of the top 1**5**  Supplementary table 5
Genes (12): WFDC2 RNASE3 STRADA NECAB3 TAAR5 SLC22A7 NAA10 PSTPIP1 ZNF143 ST8SIA1 SURF4 PTGFR

Column: 41598_2018_25357_MOESM4_ESM.xlsx-Pathway_database-Unnamed_1217
Caption: we queried the induced DE genes in the MSigDB database32. Nine of the top 1**5**  Supplementary table 5
Genes (12): NSD3 SLC22A8 TACR1 PTAFR NECAP2 PTGIR ZNF146 NAA15 RNASE6 STRADB STAB1 SV2A

Column: 41598_2018_25357_MOESM4_ESM.xlsx-Pathway_database-Unnamed_1218
Caption: we queried the induced DE genes in the MSigDB database32. Nine of the top 1**5**  Supplementary table 5
Genes (12): TACR2 SLC23A1 SVIL ZNF148 STRBP NAA16 WIPF1 RNASEH1 PTCH1 PTH1R NEO1 STAB2

Column: 41598_2018_25357_MOESM4_ESM.xlsx-Pathway_database-Unnamed_1219
Caption: we queried the induced DE genes in the MSigDB database32. Nine of the top 1**5**  Supplementary table 5
Genes (12): ZNF157 PTEN NEU3 SVOP NAA35 STRN3 WNK1 PTH2R STBD1 SLC23A2 RNASEH2A TACR3

Column: 41598_2018_25357_MOESM4_ESM.xlsx-Pathway_database-Unnamed_1220
Caption: we queried the induced DE genes in the MSigDB database32. Nine of the top 1**5**  Supplementary table 5
Genes (12): WNK2 SUB1 PTK7 RNASET2 ZNF174 PTGER1 STEAP1 SLC24A1 NEU4 SYN3 TACSTD2 NAA50

Column: 41598_2018_25357_MOESM4_ESM.xlsx-Pathway_database-Unnamed_1221
Caption: we queried the induced DE genes in the MSigDB database32. Nine of the top 1**5**  Supplementary table 5
Genes (12): RNF11 SUDS3 WNK3 STEAP2 PTPN5 NAAA PTGER2 TAPBP SLC25A11 SYNE1 ZNF177 NEXN

Column: 41598_2018_25357_MOESM4_ESM.xlsx-Pathway_database-Unnamed_1222
Caption: we queried the induced DE genes in the MSigDB database32. Nine of the top 1**5**  Supplementary table 5
Genes (12): NACA RNF139 ZNF189 NF2 SYNRG PTPRA TAPT1 SLC25A13 SUFU PTGER3 STIM1 WNK4

Column: 41598_2018_25357_MOESM4_ESM.xlsx-Pathway_database-Unnamed_1223
Caption: we queried the induced DE genes in the MSigDB database32. Nine of the top 1**5**  Supplementary table 5
Genes (12): ZNF202 PTPRB SLC25A14 SYT13 TBXA2R NADK PTGER4 WWP1 NFAM1 RNF14 SUMO1 STOM

Column: 41598_2018_25357_MOESM4_ESM.xlsx-Pathway_database-Unnamed_1224
Caption: we queried the induced DE genes in the MSigDB database32. Nine of the top 1**5**  Supplementary table 5
Genes (12): SYT3 STX1B PTPRC TCIRG1 ZBTB18 NAE1 SLC25A17 RNF144B SUPT3H WWP2 PTGES3 NGFR

Column: 41598_2018_25357_MOESM4_ESM.xlsx-Pathway_database-Unnamed_1225
Caption: we queried the induced DE genes in the MSigDB database32. Nine of the top 1**5**  Supplementary table 5
Genes (12): RNF217 SUPT4H1 NINJ2 TEK PTPRD XPNPEP1 PTGFR SYTL1 ZNF24 SLC25A3 NAGLU STX8

Column: 41598_2018_25357_MOESM4_ESM.xlsx-Pathway_database-Unnamed_1226
Caption: we queried the induced DE genes in the MSigDB database32. Nine of the top 1**5**  Supplementary table 5
Genes (12): NANOS1 SUPT5H SYTL2 PTPRF RNF4 PTGIR YARS1 SUMO1 TFRC SLC25A4 NKG7 ZNF254

Column: 41598_2018_25357_MOESM4_ESM.xlsx-Pathway_database-Unnamed_1227
Caption: we queried the induced DE genes in the MSigDB database32. Nine of the top 1**5**  Supplementary table 5
Genes (12): PTPRG SLC25A5 SURF6 NAP1L4 YBX2 RNGTT SYVN1 NLGN1 PTH TGFBR1 ZNF263 SYNE1

Column: 41598_2018_25357_MOESM4_ESM.xlsx-Pathway_database-Unnamed_1228
Caption: we queried the induced DE genes in the MSigDB database32. Nine of the top 1**5**  Supplementary table 5
Genes (12): SUV39H1 NAPG SYNGR1 PTPRH RNMT TGFBR2 SLC26A2 ZNF274 TACSTD2 NMBR PTH1R YES1

Column: 41598_2018_25357_MOESM4_ESM.xlsx-Pathway_database-Unnamed_1229
Caption: we queried the induced DE genes in the MSigDB database32. Nine of the top 1**5**  Supplementary table 5
Genes (12): SLC28A1 RNPS1 SUZ12 NMUR1 ZNF281 PTHLH MAP3K20 TGFBR3 TAF10 SYNGR2 NARS1 PTPRJ

Column: 41598_2018_25357_MOESM4_ESM.xlsx-Pathway_database-Unnamed_1230
Caption: we queried the induced DE genes in the MSigDB database32. Nine of the top 1**5**  Supplementary table 5
Genes (12): ROCK1 PTPRK THBD ZNF282 TAMM41 SLC28A2 NNT SVIL PTK2 SYNGR3 NBEA ZFYVE9

Column: 41598_2018_25357_MOESM4_ESM.xlsx-Pathway_database-Unnamed_1231
Caption: we queried the induced DE genes in the MSigDB database32. Nine of the top 1**5**  Supplementary table 5
Genes (12): SYCE1 PTK2B SYPL1 SLC29A1 TAP2 NCF1 PTPRM ZNF345 ROCK2 NOD2 ZMPSTE24 THY1

Column: 41598_2018_25357_MOESM4_ESM.xlsx-Pathway_database-Unnamed_1232
Caption: we queried the induced DE genes in the MSigDB database32. Nine of the top 1**5**  Supplementary table 5
Genes (12): NCF4 SLC29A2 TAPBP ZNF346 SYCE2 ZW10 PTPRN NOTCH2 TIE1 PTK7 RORB TAAR5

Column: 41598_2018_25357_MOESM4_ESM.xlsx-Pathway_database-Unnamed_1233
Caption: we queried the induced DE genes in the MSigDB database32. Nine of the top 1**5**  Supplementary table 5
Genes (11): TIMM17A TACR1 NUCLEOLIN TAS2R16 PTPRN2 RP9 SLC2A2 PTN SYMPK ZNF35 NOTCH3

Column: 41598_2018_25357_MOESM4_ESM.xlsx-Pathway_database-Unnamed_1234
Caption: we queried the induced DE genes in the MSigDB database32. Nine of the top 1**5**  Supplementary table 5
Genes (11): NOTCH4 NCSTN TIMM17B TACR2 RPA1 SLC2A4 HACD3 FASTKD4 PTPRO ZNF350 SYNCRIP

Column: 41598_2018_25357_MOESM4_ESM.xlsx-Pathway_database-Unnamed_1235
Caption: we queried the induced DE genes in the MSigDB database32. Nine of the top 1**5**  Supplementary table 5
Genes (11): PTPN1 TADA2A SLC2A5 ZNF354A PTPRS TLR1 RPA2 MT-ND1 TACR3 NOX4 TCHP

Column: 41598_2018_25357_MOESM4_ESM.xlsx-Pathway_database-Unnamed_1236
Caption: we queried the induced DE genes in the MSigDB database32. Nine of the top 1**5**  Supplementary table 5
Genes (11): NPC1 TCP1 SLC2A8 TACSTD2 TLR2 PTPN11 TADA3 PTPRT NDE1 ZNF367 RPA3

Column: 41598_2018_25357_MOESM4_ESM.xlsx-Pathway_database-Unnamed_1237
Caption: we queried the induced DE genes in the MSigDB database32. Nine of the top 1**5**  Supplementary table 5
Genes (10): TLR3 NPFFR2 ZNF396 TAF1 NDOR1 SLC30A3 PTPN22 RPA4 TAPBP PTPRU

Column: 41598_2018_25357_MOESM4_ESM.xlsx-Pathway_database-Unnamed_1238
Caption: we queried the induced DE genes in the MSigDB database32. Nine of the top 1**5**  Supplementary table 5
Genes (11): PTPN6 TF TAPT1 ZNF423 NPHS1 NDRG3 TAF10 RPAIN PTPRZ1 SLC30A5 TLR4
